Source: Rummagene, which extracts columns of genes from supplementary tables. Genes are given as human symbols even where the study used another organism, and not in the table's order.

Genes (5): AFP, BAX, BCL2, GAPDH, STAT3
Column: pone.0054774.pdf-0-Unnamed_0

Paper: PMC3559880
